Paper: PMC12603102
Gene lists read by software from the paper's tables and supplementary files (Rummagene). Names were converted to human gene symbols, whatever the organism studied; row order is not kept.

Column: 44321_2025_320_MOESM5_ESM.xlsx-Data-Genes
Genes (1953): A2M AAMDC AARS1 AASS ABAT ABHD10 ABHD11 ABHD14B ABLIM1 ACAA1 ACAA2 ACAD8 ACADM ACADS ACADSB ACADVL ACAT1 ACE2 ACO1 ACO2 ACOT13 ACOT9 ACP1 ACSL1 ACSS1 ACTA1 ACTBL2 ACTN1 ACTN2 ACTN3 ACTN4 ACTR1A ACTR1B ACTR2 ACTR3 ACY1 ACYP2 ADD1 ADD3 ADGRE5 ADH5 ADI1 ADIRF ADPRS ADRM1 ADSL ADSS1 AEBP1 AFDN AFG2B AFG3L2 AGK AGL AGRN AGT AHCY AHNAK AHSA1 AIF1 AIFM1 AIMP1 AIP AK1 AK2 AK3 AK4 AKAP12 AKR1A1 AKR1B1 AKR1C1 AKR1C3 AKR7A2 ALAD ALB ALDH1A1 ALDH1B1 ALDH2 ALDH3A2 ALDH4A1 ALDH5A1 ALDH6A1 ALDH7A1 ALDH9A1 ALDOA ALDOC ALYREF AMBRA1 ANK1 ANK2 ANK3 ANKRD2 ANP32A ANP32E ANXA1 ANXA11 ANXA2 ANXA3 ANXA4 ANXA5 ANXA6 ANXA7 AP1M1 AP2B1 AP2S1 APEH APEX1 API5 APOA1 APOB APOC2 APOC3 APOD APOE APOL2 APOO APOOL APRT AQP1 ARF4 ARF6 ARFIP1 ARG2 ARHGAP1 ARHGDIA ARHGDIB ARHGEF26 ARL2 ARL3 ARL6IP5 ARL8A ARMC1 ARMC10 ARPC1A ARPC1B ARPC2 ARPC3 ARPC4 ARPC5 ARPC5L ARSA ARVCF ASAH1 ASNS ASPH ASS1 ATAD1 ATAD3A ATG3 ATIC ATOX1 ATP1A1 ATP1A3 ATP1B1 ATP2A2 ATP2B4 ATP5F1A ATP5F1B ATP5F1C ATP5F1D ATP5ME ATP5MF ATP5MG ATP5MK ATP5PB ATP5PD ATP5PF ATP5PO ATP6V1A ATP6V1B2 ATP6V1E1 ATP6V1G1 ATPAF1 ATPAF2 ATXN10 AUH B2M B3GLCT BABAM1 BAG2 BAG3 BANF1 BAX BCAM BCAP31 BCAT2 BCKDHA BCKDHB BCKDK BCL2L13 BCS1L BDH1 BDH2 BGN BKGD BLMH BLTP3A BLVRA BLVRB BMP2K BOLA2 BPGM BPHL BPIFA1 BPNT1 BSG BST1 BTF3 BTF3L4 BZW2 C12orf57 C19orf44 C1QBP C3 C4A C8orf82 C9 CA2 CAB39L CACNA2D1 CACYBP CALD1 CALR CALU CAMK2D CAND1 CAND2 CANX CAP1 CAP2 CAPN1 CAPN2 CAPNS1 CAPRIN1 CAPZA1 CAPZA2 CAPZB CARHSP1 CARMIL1 CARS1 CARS2 CAST CAT CAV1 CAVIN1 CAVIN2 CAVIN3 CBR1 CBR4 CBX1 CBX3 CCAR2 CCDC124 CCDC127 CCDC50 CCDC6 CCDC90B CCHCR1 CCS CCT2 CCT3 CCT4 CCT5 CCT6A CCT6B CCT7 CCT8 CD2AP CD44 CD55 CD59 CD63 CD74 CD81 CDC37 CDC42 CDH13 CDH2 CDIPT CEP192 CES1 CFI CFL1 CFL2 CGN CHCHD1 CHCHD10 CHCHD2 CHCHD3 CHCHD4 CHCHD6 CHD7 CHID1 CHMP2A CHMP4A CHMP4B CHP1 CHTOP CIRBP CISD1 CISD2 CKAP4 CKB CKM CKMT1A CKMT2 CLASP2 CLEC3B CLGN CLIC1 CLIC2 CLIC4 CLIP1 CLNS1A CLPB CLPP CLTA CLTB CLTC CLU CLYBL CMBL CMC2 CMC4 CMPK1 CNBP CNDP2 CNN1 CNN3 CNPY2 COA3 COA4 COA6 COASY COL14A1 COL18A1 COL4A1 COL4A2 COL6A1 COL6A2 COMMD1 COMMD6 COMT COPB1 COPS2 COPS3 COPS4 COPS5 COPS6 COPS7A COPS8 COQ3 COQ5 COQ6 COQ7 COQ8A COQ9 COX20 COX4I1 COX5A COX5B COX6B1 COX7A2 COX7A2L COX7C COXFA4 CP CPNE3 CPPED1 CPSF7 CPT1A CPT2 CPVL CRADD CRAT CREB1 CRIP2 CRK CRKL CRYM CRYZ CS CSE1L CSK CSNK1A1 CSNK2A1 CSNK2A2 CSNK2B CSRP1 CSRP2 CST3 CSTA CSTB CSTF2 CTNNA1 CTNNA2 CTNNB1 CTNND1 CTSA CTSB CTSD CTSG CTSH CTSL CTSZ CTTN CUTA CYB5A CYB5B CYB5R1 CYB5R3 CYC1 CYCS CYGB CYRIB CZIB DAG1 DAP3 DARS1 DARS2 DBI DBNL DBT DCD DCLK1 DCPS DCTN1 DCTN2 DCTN3 DCXR DDAH1 DDAH2 DDB1 DDOST DDRGK1 DDT DDX1 DDX17 DDX39B DDX3X DDX6 DECR1 DEK DERA DES DGLUCY DHRS4 DHRS7 DHRS7B DHX15 DHX9 DIABLO DLAT DLD DLST DMAC1 DMAC2L DMD DMTN DNAJA1 DNAJA2 DNAJA3 DNAJA4 DNAJB1 DNAJB11 DNAJB4 DNAJB6 DNAJC11 DNAJC19 DNAJC3 DNM1L DNM2 DNPEP DPP7 DPYSL2 DPYSL3 DR1 DRAP1 DSC2 DSG2 DSP DSTN DTNA DUSP19 DUSP3 DUT DYNC1H1 DYNC1LI1 DYNC1LI2 DYNLRB1 DYNLT1 DYRK2 DYSF EBNA1BP2 ECH1 ECHDC1 ECHDC3 ECHS1 ECI1 ECI2 ECSIT EDF1 EEF1A2 EEF1B2 EEF1D EEF1E1 EEF1G EEF2 EFEMP1 EFHD1 EFHD2 EHD1 EHD2 EHD3 EHD4 EIF1AY EIF2B2 EIF2S1 EIF2S2 EIF2S3 EIF3A EIF3B EIF3E EIF3F EIF3I EIF3J EIF3K EIF3L EIF4A1 EIF4A2 EIF4A3 EIF4B EIF4E EIF4EBP1 EIF4G2 EIF4H EIF5 EIF5A EIF5B EIF6 ELANE ELAVL1 ELOB ELOC EMC2 EMC3 EMD EMILIN1 EML2 ENDOG ENG ENO1 ENO2 ENO3 ENOPH1 ENSA EPB41 EPB41L2 EPDR1 EPHX1 EPHX2 EPN1 EPPK1 EPRS1 EPS15L1 ERC1 ERLIN2 ERMP1 ERP29 ESD ETF1 ETFA ETFB ETFDH ETFRF1 ETHE1 EWSR1 EXOG EXOSC6 EZR F13A1 FABP3 FABP5 FAHD1 FAHD2A FAM162A FAM177A1 FAM3C FARSA FARSB FASN FBLL1 FBLN1 FDPS FDX2 FDXR FECH FERMT2 FERMT3 FGB FGG FH FHL1 FHL2 FIS1 FITM2 FJX1 FKBP1A FKBP2 FKBP3 FKBP4 FKBP8 FLII FLNA FLNB FLNC FLOT1 FLOT2 FMC1 FN1 FN3K FNTA FSCN1 FSIP2 FTH1 FTL FUBP1 FUNDC2 FUS FXN G3BP1 G3BP2 GAA GABARAPL2 GADD45GIP1 GALK1 GAMT GANAB GAPDH GARS1 GATC GBE1 GC GCA GCDH GCFC2 GCHFR GCSH GDI1 GDI2 GET3 GFM1 GFPT1 GFUS GGCT GGH GHITM GJA1 GLIPR2 GLO1 GLOD4 GLRX GLRX3 GLRX5 GLUD1 GNA11 GNA13 GNAI2 GNAQ GNAS GNB1 GNB2 GNG12 GNG2 GNG7 GNPDA1 GNS GOLGA2 GOLIM4 GORASP2 GOT1 GOT2 GPC1 GPD1L GPI GPS1 GPT2 GPX1 GPX3 GPX4 GRB2 GRHPR GRPEL1 GRSF1 GSK3A GSN GSR GSS GSTK1 GSTM2 GSTM3 GSTM4 GSTO1 GSTP1 GSTT1 GUK1 GYG1 GYS1 GYS2 H1-0 H1-10 H1-5 H3-3A H4C1 HACL2 HADH HADHA HADHB HAGH HARS1 HBA1 HBB HDAC1 HDDC2 HDDC3 HDGF HDGFL2 HDGFL3 HDHD2 HDHD5 HDLBP HEATR5B HEBP1 HEBP2 HEXA HEXB HIBADH HIBCH HIGD2A HIKESHI HINT1 HINT2 HIP1 HIRA HK1 HLA-A HLA-B HLA-C HLA-DRA HLA-DRB1 HLA-DRB3 HMGB1 HMGB2 HMGB3 HMGCL HMOX1 HMOX2 HNRNPA0 HNRNPA1 HNRNPA2B1 HNRNPA3 HNRNPAB HNRNPC HNRNPD HNRNPDL HNRNPF HNRNPH1 HNRNPH2 HNRNPH3 HNRNPK HNRNPL HNRNPM HNRNPR HNRNPU HNRNPUL1 HNRNPUL2 HOOK3 HP1BP3 HPCA HPRT1 HRAS HRC HSD17B10 HSD17B12 HSD17B4 HSD17B8 HSDL2 HSP90AA1 HSP90AB1 HSP90B1 HSPA12A HSPA1L HSPA2 HSPA4 HSPA5 HSPA6 HSPA8 HSPA9 HSPB1 HSPB7 HSPB8 HSPD1 HSPE1 HSPG2 HSPH1 HTRA2 HYOU1 HYPK IAH1 IARS1 IARS2 IBA57 ICAM1 ICAM2 IDH1 IDH2 IDH3A IDH3B IDH3G IFI30 IFITM3 IFT70B IGBP1 IGFBP2 IGFBP7 ILF2 ILF3 ILK IMMT IMPA1 IMPDH2 INO80 IPO5 IPO7 IQGAP1 IRAK2 IRF2BP2 IRGQ ISCA2 ISCU ISOC1 ISOC2 IST1 ISYNA1 ITGA1 ITGA7 ITGAV ITGB1 ITIH1 ITIH2 IVD IWS1 JCHAIN JPT1 JPT2 JUP KANK2 KARS1 KATNAL2 KCTD12 KCTD17 KGD4 KHDRBS1 KHSRP KIF5B KLC1 KMT2C KPNA1 KPNA4 KPNA6 KPNB1 KRT1 KRT10 KRT13 KRT14 KRT16 KRT17 KRT18 KRT19 KRT2 KRT5 KRT6A KRT77 KRT8 KRT9 KTN1 L2HGDH LACTB LACTB2 LAMA5 LAMB1 LAMB2 LAMC1 LAMP1 LAMP2 LAMTOR1 LAMTOR2 LAMTOR5 LANCL1 LAP3 LARS1 LASP1 LCMT1 LCP1 LDAF1 LDB3 LDHA LDHB LDHD LEMD2 LETM1 LGALS1 LGALS3 LGALS3BP LGMN LIMCH1 LIMS1 LMAN1 LMAN2L LMCD1 LMNA LMNB1 LMNB2 LMO7 LONP1 LPP LRG1 LRPAP1 LRPPRC LRRC20 LRRC47 LRRC59 LRRFIP1 LRRFIP2 LSM2 LSM3 LSM4 LSM6 LSM8 LTA4H LTBP4 LUC7L2 LUM LXN LYPLA1 LYPLA2 LYPLAL1 LYZ LZIC M6PR MACROD1 MACROH2A1 MACROH2A2 MANF MAOA MAOB MAP1B MAP2 MAP2K1 MAP3K20 MAP4 MAP7D1 MAPK1 MAPK14 MAPK3 MAPRE1 MAPRE2 MAPT MARCKS MAT2A MAT2B MATR3 MAVS MB MBNL1 MCAM MCCC1 MCCC2 MCFD2 MCTS1 MDC1 MDH1 MDH2 ME2 MECP2 MECR MESD MFAP4 MFGE8 MGLL MGMT MGST1 MGST2 MGST3 MICOS13 MIEN1 MIF MIX23 MLEC MLYCD MMAB MMUT MOCS2 MPC2 MPI MPO MPP1 MPP7 MPST MRI1 MRPL1 MRPL11 MRPL12 MRPL17 MRPL20 MRPL23 MRPL38 MRPL40 MRPL41 MRPL43 MRPL46 MRPL47 MRPL49 MRPL9 MRPS10 MRPS11 MRPS18B MRPS21 MRPS22 MRPS23 MRPS25 MRPS26 MRPS27 MRPS28 MRPS30 MRPS31 MRPS35 MRPS6 MRPS7 MRPS9 MRRF MSI2 MSN MSRB2 MT-ATP6 MT-ATP8 MT-CO2 MT-ND3 MT-ND4 MT-ND5 MTAP MTCH1 MTCH2 MTDH MTFR1L MTHFD1 MTIF2 MTIF3 MTPN MTRES1 MTX1 MTX2 MVP MXRA7 MYADM MYH10 MYH11 MYH14 MYH9 MYL3 MYL4 MYL6 MYL6B MYL9 MYLK MYO1C NACA NACA2 NACAD NADK2 NAE1 NAGK NAMPT NAP1L1 NAP1L4 NAPA NAPG NAPRT NARS1 NASP NAXD NAXE NCAM1 NCEH1 NDRG1 NDRG2 NDRG4 NDUFA10 NDUFA11 NDUFA12 NDUFA13 NDUFA2 NDUFA5 NDUFA6 NDUFA7 NDUFA8 NDUFA9 NDUFAB1 NDUFAF2 NDUFAF4 NDUFAF5 NDUFB1 NDUFB10 NDUFB11 NDUFB3 NDUFB4 NDUFB5 NDUFB6 NDUFB7 NDUFB8 NDUFB9 NDUFC1 NDUFC2 NDUFS1 NDUFS2 NDUFS3 NDUFS4 NDUFS5 NDUFS6 NDUFS7 NDUFS8 NDUFV1 NDUFV2 NEBL NEDD8 NEK7 NENF NES NEXN NFS1 NFU1 NHERF1 NHERF2 NHLRC2 NHP2 NIBAN1 NID1 NID2 NIF3L1 NIPSNAP1 NIPSNAP2 NIPSNAP3A NIPSNAP3B NIT2 NLRX1 NME1 NME3 NNT NOL3 NONO NOP56 NOP58 NPEPPS NPM1 NPTN NQO2 NRAS NSFL1C NSUN2 NT5C NT5C3A NT5E NTPCR NUBPL NUCB1 NUCB2 NUCLEOLIN NUDC NUDT19 NUDT21 NUDT3 NUDT4 NUDT5 NUDT9 NUP160 NUP35 NUTF2 OAT OCIAD1 OGDH OLA1 OPA1 OPLAH OSTF1 OTUB1 OXCT1 OXSR1 P3H4 P4HA1 P4HB PA2G4 PABPC1 PABPC4 PABPN1 PACS1 PACSIN2 PACSIN3 PAFAH1B1 PAFAH1B2 PAICS PAK2 PALLD PALM PALM2AKAP2 PALMD PAM16 PARK7 PARP1 PARVA PAXX PBDC1 PBXIP1 PCBD1 PCBD2 PCBP1 PCBP2 PCCA PCCB PCK2 PCMT1 PCNP PCOLCE PCYOX1 PCYT1A PDAP1 PDCD10 PDCD5 PDCD6 PDCD6IP PDCL3 PDE1C PDHA1 PDHB PDHX PDIA3 PDIA4 PDIA6 PDK1 PDK2 PDK3 PDLIM1 PDLIM3 PDLIM4 PDLIM5 PDLIM7 PDP1 PDPR PDXK PDXP PEA15 PEBP1 PECAM1 PEF1 PEPD PEX14 PFDN1 PFDN2 PFDN4 PFDN5 PFDN6 PFKM PFKP PFN1 PFN2 PGAM1 PGAM2 PGD PGK1 PGK2 PGLS PGM1 PGM5 PGP PGRMC1 PGRMC2 PHB1 PHB2 PHGDH PHPT1 PICALM PIGBOS1 PIK3C2B PIN1 PITHD1 PITPNA PITPNB PITRM1 PKIG PKM PKP2 PKP4 PLEC PLGRKT PLIN2 PLIN3 PLOD1 PLP2 PLPBP PLS3 PLTP PMM2 PMPCA PMPCB PMVK PNP PNPO PNPT1 PODXL POLDIP2 POLR2M PON2 POTEF POTEI PPA1 PPA2 PPIA PPIB PPID PPIF PPIL1 PPM1A PPM1B PPP1CB PPP1R12A PPP1R12B PPP1R12C PPP1R13L PPP1R14C PPP1R2 PPP1R7 PPP2CA PPP2R1A PPP2R5A PPP2R5D PPP3CA PPP3R1 PPP5C PPT1 PPTC7 PRCP PRDX1 PRDX2 PRDX3 PRDX4 PRDX5 PRDX6 PREP PRKAA2 PRKAB2 PRKACA PRKACB PRKAG1 PRKAG2 PRKAR1A PRKAR2A PRKAR2B PRKCE PRKCSH PRKDC PRMT1 PRNP PRPS1 PRPSAP1 PRPSAP2 PRUNE1 PRXL2A PSAP PSAT1 PSIP1 PSMA1 PSMA2 PSMA3 PSMA4 PSMA5 PSMA6 PSMA7 PSMB1 PSMB10 PSMB2 PSMB3 PSMB4 PSMB5 PSMB6 PSMB9 PSMC1 PSMC2 PSMC3 PSMC4 PSMC5 PSMC6 PSMD1 PSMD11 PSMD12 PSMD13 PSMD14 PSMD2 PSMD3 PSMD4 PSMD6 PSMD7 PSMD8 PSMD9 PSME1 PSME2 PSME3 PSMF1 PSPC1 PTBP1 PTCD3 PTER PTGDS PTGES2 PTGES3 PTGIS PTGR1 PTGR2 PTMS PTPN11 PTRHD1 PUDP PURA PVR PYGB PYGL PYGM PYM1 QARS1 QDPR QKI RAB10 RAB11B RAB15 RAB18 RAB1B RAB21 RAB23 RAB2A RAB33B RAB35 RAB5A RAB5B RAB5C RAB6A RAB7A RAC1 RACK1 RAD23A RAD23B RALA RALB RALY RALYL RAN RANBP1 RANBP3 RANBP6 RAP1A RAP1GDS1 RARS1 RBFOX2 RBM20 RBM39 RBM8A RBMXL1 RBP4 RBPMS RCN1 RCN2 RCN3 RDH11 RDH13 RDH14 RDX REEP5 REXO2 RFTN1 RHOA RHOC RIBC1 RIDA RMDN1 RNASEH2C RNASET2 RNH1 RO60 RPA3 RPIA RPL10 RPL10A RPL11 RPL12 RPL13 RPL13A RPL14 RPL15 RPL17 RPL18 RPL18A RPL19 RPL21 RPL22 RPL23 RPL23A RPL26 RPL27A RPL29 RPL30 RPL31 RPL32 RPL35 RPL37A RPL38 RPL4 RPL5 RPL6 RPL7 RPL7A RPL8 RPL9 RPLP0 RPLP1 RPLP2 RPN1 RPN2 RPRD1B RPS10 RPS12 RPS13 RPS14 RPS15 RPS15A RPS16 RPS17 RPS18 RPS19 RPS2 RPS20 RPS21 RPS23 RPS24 RPS25 RPS28 RPS3 RPS3A RPS4X RPS5 RPS6 RPS7 RPS8 RPS9 RPSA RRAS RRBP1 RSU1 RTCB RTN3 RTN4 RTRAF RUVBL1 RUVBL2 S100A1 S100A10 S100A11 S100A13 S100A16 S100A4 S100A8 S100A9 SAFB SAMHD1 SAMM50 SAR1B SARNP SARS1 SARS2 SASH1 SCARB2 SCCPDH SCFD1 SCP2 SCRN2 SDCBP SDHA SDHAF2 SDHAF4 SDHB SDHC SDHD SEC22B SEC23A SEC61G SELENBP1 SEPTIN10 SEPTIN11 SEPTIN2 SEPTIN7 SERBP1 SERPINA1 SERPINA3 SERPINB1 SERPINB6 SERPINC1 SERPINE2 SERPINF1 SERPING1 SERPINH1 SET SETD7 SF1 SF3A1 SF3A2 SF3A3 SF3B2 SF3B3 SFPQ SFRP1 SFXN1 SFXN3 SGCB SGCE SGTA SH3BGRL SH3BGRL3 SH3GLB1 SH3GLB2 SH3KBP1 SH3PXD2A SHMT2 SIAE SIRT3 SIRT5 SKP1 SLC16A1 SLC25A1 SLC25A11 SLC25A12 SLC25A13 SLC25A20 SLC25A24 SLC25A3 SLC25A4 SLC25A5 SLC25A6 SLC26A6 SLC30A9 SLC35A4 SLC3A2 SLIRP SLMAP SMIM20 SMNDC1 SMTN SMYD5 SNAP23 SNAP29 SNCA SNCG SNF8 SNRPA SNRPA1 SNRPD2 SNRPD3 SNRPE SNTA1 SNTB2 SNU13 SNX1 SNX2 SNX3 SNX5 SNX6 SNX9 SOCS2 SOD1 SOD2 SORBS1 SORBS2 SORD SORT1 SPATA16 SPCS3 SPG7 SPR SPTAN1 SPTB SPTBN1 SQOR SQSTM1 SRC SRI SRP14 SRP19 SRP9 SRSF1 SRSF10 SRSF3 SRSF7 SSB SSBP1 SSR1 SSR4 ST13 STAT1 STAT3 STAU1 STBD1 STIM1 STIP1 STK24 STMN1 STMN2 STOM STOML2 STRAP STRN STRN3 STX12 STX4 STX7 SUB1 SUCLA2 SUCLG1 SUCLG2 SUGT1 SULT1A1 SUMO2 SUN2 SUOX SUPV3L1 SVIL SVIP SYAP1 SYNCRIP SYNJ2BP SYNM SYNPO SYNPO2 SYPL1 TAF15 TAGLN TAGLN2 TALDO1 TANGO2 TARDBP TARS1 TAX1BP3 TBCA TBCB TCEA1 TCP1 TEKT5 TF TFAM TFG TFRC TGFBI TGM2 THBS1 THTPA THY1 TIMCC TIMM10B TIMM13 TIMM21 TIMM22 TIMM44 TIMM50 TIMM8A TIMM8B TIMM9 TIMMDC1 TIMP1 TJP1 TJP2 TKFC TKT TLN1 TLN2 TMED10 TMED2 TMED7 TMED9 TMEM109 TMEM11 TMEM126A TMEM14C TMEM205 TMEM263 TMEM43 TMEM65 TMOD1 TMPO TMX1 TMX4 TNC TNNI3 TNPO1 TNS1 TOLLIP TOM1 TOM1L2 TOMM22 TOMM40 TOMM70 TOR1AIP1 TP53I11 TP53I3 TPD52 TPD52L1 TPD52L2 TPI1 TPM1 TPM2 TPM3 TPM4 TPP1 TPPP TPPP3 TPT1 TRA2B TRAP1 TRIM28 TRIM29 TRIM55 TRMT10C TRPT1 TSC22D1 TSEN2 TSFM TSG101 TSLIG3A TSLIG3B TSN TST TTC1 TUBA1C TUBA4A TUBA4B TUBA8 TUBB TUBB1 TUBB2A TUBB4B TUBB6 TUFM TWF2 TXN TXN2 TXNDC12 TXNDC17 TXNDC5 TXNL1 TXNRD1 TXNRD2 TYMP U2AF2 UBA1 UBA3 UBAC1 UBAP2L UBE2B UBE2H UBE2K UBE2L3 UBE2M UBE2N UBE2V1 UBFD1 UBL4A UBQLN1 UBQLN2 UCHL1 UCHL3 UCHL5 UFD1 UFL1 UFM1 UGGT1 UGP2 UNC13C UQCC1 UQCC2 UQCC3 UQCR10 UQCR11 UQCRB UQCRC1 UQCRC2 UQCRFS1 UQCRH UQCRQ UROD USO1 USP14 USP5 VAMP2 VAMP3 VAPA VAPB VARS1 VASP VAT1 VBP1 VCAN VCL VCP VDAC1 VDAC2 VDAC3 VIM VLDLR VPS25 VPS26A VPS28 VPS29 VPS35 VPS37A VPS4A VSNL1 VTA1 VTN WARS1 WARS2 WASHC3 WBP2 WDR1 WDR77 WIPI2 XPNPEP1 XPNPEP3 XPO1 XRCC5 XRCC6 YARS1 YBX1 YBX3 YWHAB YWHAE YWHAG YWHAH YWHAQ YWHAZ ZNF212 ZYX

Column: 44321_2025_320_MOESM8_ESM.xlsx-Statistics_proteomics-Metabolite
Genes (1344): A2M AAMDC AARS1 ABHD10 ABHD14B ABLIM1 ACAA1 ACAA2 ACAD8 ACADM ACADS ACADSB ACADVL ACAT1 ACE2 ACO1 ACO2 ACOT13 ACOT9 ACP1 ACSL1 ACSS1 ACTA1 ACTBL2 ACTN1 ACTN2 ACTN3 ACTN4 ACTR1A ACTR2 ACTR3 ACY1 ADD1 ADH5 ADI1 ADPRS ADSL ADSS1 AFG2B AFG3L2 AGK AGL AGRN AHCY AHNAK AHSA1 AIFM1 AIP AK1 AK2 AK3 AK4 AKAP12 AKR1A1 AKR1B1 AKR7A2 ALAD ALB ALDH1A1 ALDH1B1 ALDH2 ALDH3A2 ALDH4A1 ALDH5A1 ALDH6A1 ALDH7A1 ALDH9A1 ALDOA ALDOC ALYREF AMBRA1 ANP32A ANXA1 ANXA11 ANXA2 ANXA3 ANXA4 ANXA5 ANXA6 ANXA7 APEH APEX1 API5 APOA1 APOC3 APOE APOL2 APOO APOOL APRT ARF4 ARF6 ARFIP1 ARHGAP1 ARHGDIA ARHGDIB ARHGEF26 ARL3 ARL6IP5 ARMC1 ARPC2 ARPC3 ARPC4 ARPC5 ARPC5L ASAH1 ATAD1 ATAD3A ATG3 ATIC ATOX1 ATP1B1 ATP2A2 ATP5F1A ATP5F1B ATP5F1C ATP5F1D ATP5ME ATP5MF ATP5MG ATP5MK ATP5PB ATP5PD ATP5PF ATP5PO ATP6V1A ATP6V1E1 ATP6V1G1 ATPAF1 ATPAF2 AUH B2M BAG2 BAG3 BANF1 BAX BCAM BCKDHA BCKDHB BCL2L13 BDH1 BGN BKGD BLTP3A BLVRB BOLA2 BPHL BSG BTF3L4 BZW2 C12orf57 C1QBP C3 C4A C8orf82 CA2 CACNA2D1 CACYBP CALD1 CALR CALU CAMK2D CAND1 CAND2 CANX CAP1 CAP2 CAPN1 CAPN2 CAPNS1 CAPZA1 CAPZA2 CAPZB CARHSP1 CAST CAT CAV1 CAVIN1 CAVIN2 CBR1 CBR4 CBX1 CCDC127 CCS CCT2 CCT3 CCT4 CCT5 CCT6A CCT7 CCT8 CD2AP CD44 CD59 CD63 CD81 CDC37 CDC42 CDH13 CDH2 CEP192 CES1 CFL1 CFL2 CGN CHCHD1 CHCHD10 CHCHD2 CHCHD3 CHCHD4 CHID1 CHMP2A CHMP4B CHP1 CIRBP CISD1 CISD2 CKAP4 CKB CKM CKMT1A CKMT2 CLIC1 CLIC4 CLNS1A CLTA CLTB CLTC CLU CLYBL CMC2 CMC4 CMPK1 CNBP CNDP2 CNN1 CNN3 COA3 COA4 COA6 COL18A1 COL6A1 COL6A2 COMMD6 COMT COPS2 COPS3 COPS4 COPS5 COPS7A COPS8 COQ3 COQ5 COQ6 COQ7 COQ8A COQ9 COX20 COX4I1 COX5A COX5B COX6B1 COX7A2 COXFA4 CPNE3 CPPED1 CPVL CRAT CRIP2 CRK CRKL CRYM CRYZ CS CSNK2A1 CSNK2B CSRP1 CSTB CTNNA1 CTNNA2 CTNNB1 CTNND1 CTSB CTSD CTSL CTSZ CTTN CUTA CYB5A CYB5B CYB5R1 CYB5R3 CYC1 CYCS CYRIB DAG1 DAP3 DARS1 DBI DBNL DBT DCTN1 DCTN2 DCTN3 DCXR DDAH1 DDAH2 DDOST DDRGK1 DDT DDX1 DDX17 DDX39B DDX3X DECR1 DEK DES DGLUCY DHX15 DHX9 DIABLO DLAT DLD DLST DMAC1 DMAC2L DMD DNAJA1 DNAJA2 DNAJA3 DNAJB11 DNAJB4 DNAJB6 DNAJC19 DNM1L DNM2 DNPEP DPYSL2 DPYSL3 DR1 DSC2 DSG2 DSP DSTN DTNA DUSP19 DUSP3 DUT DYNC1H1 DYNC1LI1 DYNLRB1 DYRK2 ECH1 ECHDC1 ECHDC3 ECHS1 ECI1 ECI2 EEF1A2 EEF1B2 EEF1D EEF1E1 EEF1G EEF2 EFEMP1 EFHD2 EHD1 EHD2 EHD3 EHD4 EIF2S1 EIF2S2 EIF3A EIF3E EIF3F EIF3J EIF3K EIF3L EIF4A1 EIF4A2 EIF4B EIF4E EIF4G2 EIF4H EIF5 EIF5A EIF6 ELAVL1 ELOB ELOC EMD ENO1 ENO2 ENO3 ENOPH1 EPDR1 EPHX2 EPN1 ERLIN2 ERP29 ESD ETFA ETFB ETFDH ETFRF1 ETHE1 EWSR1 EZR F13A1 FABP3 FABP5 FAHD1 FAHD2A FAM162A FAM177A1 FARSA FBLN1 FDPS FERMT2 FGB FGG FH FHL1 FHL2 FIS1 FJX1 FKBP1A FKBP2 FKBP3 FKBP4 FLNA FLNC FLOT1 FLOT2 FMC1 FN1 FN3K FNTA FSIP2 FTH1 FTL FUBP1 FUNDC2 FUS FXN G3BP1 GAA GADD45GIP1 GAMT GANAB GAPDH GATC GBE1 GC GCDH GCFC2 GCHFR GCSH GDI1 GDI2 GET3 GGCT GLO1 GLOD4 GLRX GLRX3 GLRX5 GLUD1 GNA11 GNAI2 GNAS GNB1 GNB2 GNG12 GNG2 GNG7 GNPDA1 GNS GOLGA2 GORASP2 GOT1 GOT2 GPC1 GPD1L GPI GPS1 GPX1 GPX3 GPX4 GRB2 GRHPR GRPEL1 GRSF1 GSN GSR GSTK1 GSTM2 GSTM3 GSTO1 GSTP1 GSTT1 GYG1 GYS1 H1-0 H1-10 H1-5 H4C1 HADH HADHA HADHB HAGH HARS1 HBA1 HBB HDGF HDGFL3 HDHD2 HDHD5 HEATR5B HEBP1 HEBP2 HEXB HIBADH HIBCH HINT1 HINT2 HIRA HK1 HLA-DRA HMGB1 HMGB2 HMGCL HMOX2 HNRNPA1 HNRNPA2B1 HNRNPA3 HNRNPC HNRNPD HNRNPDL HNRNPH1 HNRNPH2 HNRNPH3 HNRNPK HNRNPL HNRNPM HNRNPR HNRNPU HNRNPUL2 HP1BP3 HPRT1 HRC HSD17B10 HSD17B12 HSD17B4 HSD17B8 HSDL2 HSP90AA1 HSP90AB1 HSP90B1 HSPA1L HSPA2 HSPA4 HSPA5 HSPA6 HSPA8 HSPA9 HSPB1 HSPB7 HSPB8 HSPD1 HSPE1 HSPG2 HYOU1 IAH1 IARS2 IBA57 IDH1 IDH2 IDH3A IDH3B IDH3G IFITM3 IFT70B IGFBP7 ILF2 ILF3 ILK IMMT IMPA1 IPO5 IQGAP1 IRAK2 ISCA2 ISCU ISOC1 ISOC2 IST1 ITGA1 ITGA7 ITGB1 ITIH1 ITIH2 IVD JUP KANK2 KCTD12 KGD4 KHSRP KLC1 KMT2C KPNA4 KPNB1 KRT1 KRT10 KRT2 KRT6A KRT9 KTN1 LACTB2 LAMB1 LAMB2 LAMC1 LAMP1 LAMTOR1 LAMTOR2 LAMTOR5 LANCL1 LAP3 LASP1 LCP1 LDAF1 LDB3 LDHA LDHB LDHD LEMD2 LETM1 LGALS1 LGALS3 LGALS3BP LIMCH1 LIMS1 LMNA LMNB2 LMO7 LONP1 LPP LRG1 LRPAP1 LRPPRC LRRC20 LRRC47 LRRFIP2 LSM2 LSM3 LSM6 LTA4H LUM LYPLA1 LYPLAL1 LYZ MACROD1 MACROH2A1 MACROH2A2 MANF MAOA MAOB MAP1B MAP2K1 MAP4 MAP7D1 MAPK1 MAPRE1 MARCKS MAT2A MAT2B MATR3 MAVS MB MCAM MCCC1 MCCC2 MCTS1 MDC1 MDH1 MDH2 ME2 MECP2 MFAP4 MGST3 MICOS13 MIF MIX23 MLYCD MMAB MMUT MOCS2 MPC2 MPI MPO MPP7 MPST MRPL11 MRPL12 MRPL17 MRPL20 MRPL38 MRPL43 MRPL46 MRPL49 MRPL9 MRPS23 MRPS25 MRPS26 MRPS30 MRPS31 MRPS6 MRPS7 MRPS9 MRRF MSI2 MSN MSRB2 MT-ATP6 MT-CO2 MT-ND3 MTCH2 MTDH MTFR1L MTHFD1 MTPN MTRES1 MTX1 MTX2 MXRA7 MYH9 MYL3 MYL4 MYL6 MYL9 MYO1C NACA NAE1 NAGK NAMPT NAP1L1 NAP1L4 NAPA NAPG NAPRT NARS1 NASP NAXE NCAM1 NDRG1 NDRG4 NDUFA10 NDUFA11 NDUFA12 NDUFA13 NDUFA2 NDUFA5 NDUFA6 NDUFA7 NDUFA9 NDUFAB1 NDUFAF2 NDUFAF4 NDUFB1 NDUFB10 NDUFB11 NDUFB3 NDUFB4 NDUFB5 NDUFB6 NDUFB7 NDUFB8 NDUFB9 NDUFS1 NDUFS2 NDUFS3 NDUFS4 NDUFS5 NDUFS6 NDUFS7 NDUFS8 NDUFV1 NDUFV2 NEBL NEK7 NENF NES NEXN NFS1 NFU1 NHERF1 NHERF2 NHLRC2 NIBAN1 NID1 NID2 NIPSNAP1 NIPSNAP2 NIPSNAP3A NIPSNAP3B NIT2 NME1 NME3 NNT NOL3 NONO NPEPPS NPM1 NPTN NSFL1C NUBPL NUCB1 NUCB2 NUCLEOLIN NUDC NUDT21 NUDT4 NUDT9 NUP160 NUTF2 OAT OCIAD1 OGDH OLA1 OPA1 OTUB1 OXCT1 P3H4 P4HA1 P4HB PA2G4 PABPC1 PABPC4 PABPN1 PACSIN2 PACSIN3 PAFAH1B1 PAFAH1B2 PAK2 PALLD PALM2AKAP2 PALMD PAM16 PARK7 PARP1 PARVA PAXX PCBD2 PCBP1 PCBP2 PCCB PCMT1 PCYOX1 PDAP1 PDCD10 PDCD5 PDCD6 PDCD6IP PDHA1 PDHB PDHX PDIA3 PDIA4 PDIA6 PDK1 PDK2 PDLIM1 PDLIM3 PDLIM5 PDLIM7 PDP1 PDXP PEA15 PEBP1 PECAM1 PEX14 PFDN1 PFDN2 PFDN4 PFDN5 PFDN6 PFKM PFKP PFN1 PFN2 PGAM1 PGAM2 PGD PGK1 PGLS PGM1 PGM5 PGP PGRMC2 PHB1 PHB2 PICALM PIGBOS1 PIN1 PITPNA PITPNB PKIG PKM PKP2 PLEC PLGRKT PLIN2 PLIN3 PLP2 PLPBP PLS3 PMVK PNP PNPO PNPT1 POLR2M POTEF PPA1 PPA2 PPIA PPIB PPID PPIL1 PPP1CB PPP1R12A PPP1R12B PPP1R12C PPP1R13L PPP1R7 PPP2CA PPP2R1A PPP2R5A PPP2R5D PPP3R1 PPP5C PRDX1 PRDX2 PRDX3 PRDX4 PRDX5 PRDX6 PRKACA PRKAG2 PRKAR1A PRKAR2A PRKCSH PRMT1 PRNP PRXL2A PSAP PSMA1 PSMA2 PSMA3 PSMA4 PSMA5 PSMA6 PSMA7 PSMB1 PSMB2 PSMB3 PSMB4 PSMB5 PSMC1 PSMC2 PSMC3 PSMC4 PSMC5 PSMC6 PSMD11 PSMD13 PSMD14 PSMD2 PSMD3 PSMD4 PSMD7 PSMD8 PSMD9 PSME1 PSME2 PSPC1 PTCD3 PTGES2 PTGES3 PTGR2 PTMS PUDP PURA PYGB PYGM QDPR QKI RAB11B RAB18 RAB21 RAB2A RAB5A RAB5B RAB5C RAB6A RAB7A RAC1 RACK1 RAD23A RAD23B RALA RALY RAN RANBP1 RAP1A RARS1 RBM8A RBMXL1 RBP4 RBPMS RCN1 RCN2 RDX REEP5 REXO2 RHOA RHOC RIDA RMDN1 RNH1 RPA3 RPL10 RPL10A RPL11 RPL12 RPL13 RPL13A RPL14 RPL17 RPL18 RPL18A RPL19 RPL22 RPL23A RPL26 RPL29 RPL30 RPL35 RPL38 RPL4 RPL5 RPL6 RPL7 RPL7A RPL9 RPLP0 RPLP1 RPLP2 RPN1 RPN2 RPS10 RPS12 RPS13 RPS14 RPS15A RPS16 RPS17 RPS18 RPS19 RPS2 RPS20 RPS21 RPS23 RPS24 RPS25 RPS3 RPS3A RPS4X RPS5 RPS6 RPS7 RPS8 RPS9 RPSA RRBP1 RSU1 RTCB RTN4 RTRAF RUVBL1 RUVBL2 S100A1 S100A10 S100A11 S100A13 S100A16 S100A4 S100A8 S100A9 SAFB SAMM50 SARS1 SCARB2 SCP2 SDCBP SDHA SDHAF4 SDHB SDHC SEC22B SELENBP1 SEPTIN11 SEPTIN2 SEPTIN7 SERPINA1 SERPINA3 SERPINB1 SERPINB6 SERPINC1 SERPINF1 SERPING1 SERPINH1 SET SETD7 SF1 SF3A1 SF3B2 SFPQ SGTA SH3BGRL SH3GLB1 SH3GLB2 SH3KBP1 SH3PXD2A SIRT3 SIRT5 SKP1 SLC25A11 SLC25A12 SLC25A24 SLC25A3 SLC25A4 SLC25A5 SLC26A6 SLC30A9 SLC35A4 SLIRP SLMAP SMIM20 SMTN SNAP23 SNCG SNF8 SNRPA SNRPD2 SNRPD3 SNRPE SNTA1 SNU13 SNX1 SNX2 SNX3 SNX5 SNX9 SOCS2 SOD1 SOD2 SORBS1 SORBS2 SPATA16 SPCS3 SPR SPTAN1 SPTB SPTBN1 SRC SRI SRP14 SRSF1 SRSF10 SRSF3 SRSF7 SSB SSBP1 SSR1 ST13 STBD1 STIP1 STMN1 STOM STOML2 STX7 SUB1 SUCLA2 SUCLG1 SUCLG2 SUGT1 SULT1A1 SYNCRIP SYNJ2BP SYNM SYNPO SYPL1 TAF15 TAGLN TAGLN2 TALDO1 TANGO2 TARDBP TARS1 TAX1BP3 TBCA TBCB TCP1 TEKT5 TF TFAM TFG TGFBI TGM2 THY1 TIMM10B TIMM13 TIMM44 TIMM8A TIMM8B TIMM9 TJP1 TJP2 TKT TLN1 TLN2 TMED9 TMEM109 TMEM126A TMEM263 TMEM43 TMOD1 TMPO TMX1 TMX4 TNNI3 TNS1 TOM1 TOM1L2 TOMM22 TOMM70 TOR1AIP1 TPD52 TPD52L2 TPI1 TPM1 TPM2 TPM3 TPM4 TPP1 TPT1 TRAP1 TRIM28 TRIM29 TRIM55 TRMT10C TSC22D1 TSG101 TSLIG3B TSN TST TUBA1C TUBA4A TUBA8 TUBB TUBB2A TUBB4B TUBB6 TUFM TWF2 TXN TXNDC12 TXNDC17 TXNDC5 TXNL1 TYMP U2AF2 UBA1 UBE2H UBE2L3 UBE2M UBE2N UBL4A UBQLN1 UBQLN2 UCHL1 UCHL3 UCHL5 UFD1 UGP2 UQCC1 UQCC2 UQCR10 UQCR11 UQCRB UQCRC1 UQCRC2 UQCRFS1 UQCRH UQCRQ USO1 USP14 USP5 VAMP3 VAPA VAPB VAT1 VBP1 VCAN VCL VCP VDAC1 VDAC2 VDAC3 VIM VLDLR VPS25 VPS26A VPS28 VPS29 VPS35 VPS4A VTN WARS1 WASHC3 WBP2 WDR1 XPNPEP1 XRCC5 XRCC6 YBX1 YBX3 YWHAB YWHAE YWHAG YWHAH YWHAQ YWHAZ ZYX

Column: 44321_2025_320_MOESM9_ESM.pdf-1-NDUFB3
Genes (23): AK1 AK2 ATP5PO CKB COQ3 DDX39B HSPA9 ISOC2 NDUFA11 NDUFA2 NDUFA6 NDUFA7 NDUFB1 NDUFB10 NDUFB4 NDUFB6 NDUFB7 NDUFB8 NDUFB9 NDUFS8 NDUFV2 SLC26A6 YWHAQ
